Paper: PMC9975669
Gene lists read by software from the paper's tables and supplementary files (Rummagene). Names were converted to human gene symbols, whatever the organism studied; row order is not kept.

Column: cir-22-0454_supplementary_table_1_suppst1.xlsx-Gene_List_for_Fig_1D-Top_25_up-_downregulated_genes_in_CTLs_from_HPV-positive_patients
Caption: Supplementary Table 1  Click here for additional data file
Genes (48): CD69, CMC1, CST7, CXCL13, CXCR4, DUSP1, DUSP2, EPSTI1, FKBP5, GPR183, GZMK, GZMM, H1-4, HLA-C, HLA-DRB5, ID2, IFI44L, ISG15, ITGB2, ITM2C, JUNB, KLRB1, KLRG1, KRT13, KRT19, LCN2, LTB, MT-ND3, MT-ND6, MX1, NKG7, PPP1R14B, RBPJ, RPS21, RPS26, RPS27, RPS29, S100A7, S100A8, S100A9, SAMD3, SIRAL2, SPRR2A, SPRR3, SRGAP3, STAT1, TNFSF9, ZFP36

Column: cir-22-0454_supplementary_table_1_suppst1.xlsx-Gene_List_for_Fig_4A-DEGs_between_CD161_CTLs_and_CD161-_counterparts
Caption: Supplementary Table 1  Click here for additional data file
Genes (233): ADSS2, AGFG1, AHI1, AKAP5, ALOX5AP, ANKRD12, ANKRD28, ANP32E, ANXA5, ARGLU1, ARHGEF6, ARL4C, BASP1, BCL2L11, BCL9L, BNIP3L, C1orf21, CCL4, CCR5, CD226, CD28, CD44, CD63, CD7, CD81, CD96, CDCA7, CDKN2D, CDV3, CHI3L2, CHN1, CKAP2, CLDND1, CLIC3, CLNK, CMC1, CNOT6L, CST7, CTLA4, CTSH, CXCL13, CXCR4, CXCR6, DAPK2, DDX39B, DEK, DENND2D, DKK3, DNAJB1, DUSP1, DUSP16, DUSP2, DUSP4, EIF2AK2, EMP3, ENTPD1, EOMES, EPSTI1, F2R, FABP5, FAM3C, FKBP5, FOS, FURIN, FUT8, GADD45G, GALNT2, GAPDH, GBP2, GBP5, GEM, GIMAP2, GIMAP4, GIMAP7, GOLGB1, GOLIM4, GPR183, GZMA, GZMB, GZMH, GZMK, GZMM, H4C3, HAVCR2, HLA-C, HLA-DQB1, HLA-DRB5, HLA-F, HNRNPR, HOPX, HSPA5, ID2, IER2, IFI16, IFI44, IFI44L, IFIT1, IFITM1, IFITM2, IFNG, IKZF2, IKZF3, IRS2, ITGA1, ITGAE, ITGB2, ITM2C, IVNS1ABP, JAML, JUN, JUNB, KAT6B, KLF2, KLRB1, KLRG1, KRT13, KRT86, LAYN, LRRN3, LYAR, MAST4, MBD2, MCUB, MPRIP, MT-ND3, MT-ND6, MT2A, MX1, MYO7A, NCF1, NCOR2, NFIL3, NFKBIA, NKG7, NPDC1, NPM1, NR3C1, NSA2, NUCKS1, ODF2L, PAK2, PCM1, PDE3B, PDIA6, PDLIM4, PHLDA1, PHTF2, PIK3IP1, PLEK, PMEPA1, PPA1, PPP1R12A, PPP1R14B, PTPN22, R3HDM1, RAB11FIP1, RAB3GAP1, RBPJ, RGCC, RGS1, RGS16, RGS2, RIN3, RIPOR2, RORA, RPL23A, RPL27A, RPL38, RPLP2, RPS21, RPS26, RPS27, RPS29, RSAD2, S100A10, S100A4, S100A7, S100A8, S100A9, SAMD3, SAMD9, SAMD9L, SCML4, SERBP1, SERPINB1, SH2D1A, SIGIRR, SIRAL2, SLA, SLAMF7, SNX9, SORL1, SOX4, SP100, SPOCK2, SPRR2A, SPRR3, SPRY1, SPTAN1, SRGAP3, SRSF7, ST13, STAT1, TAX1BP1, TC2N, THADA, THRAP3, TIGIT, TLN1, TMA7, TMEM14C, TMIGD2, TNF, TNFRSF1B, TNFRSF25, TNFRSF9, TNFSF13B, TNFSF4, TNFSF9, TNIP3, TPI1, TRAF5, TSHZ2, TTC39C, VDAC1, WIPF3, XCL1, YBX1, ZBED2, ZBTB1, ZEB2, ZFP36L1, ZNRF1
